Paper: PMC11837361
Gene lists read by software from the paper's tables and supplementary files (Rummagene). Names were converted to human gene symbols, whatever the organism studied; row order is not kept.

Column: 12885_2025_13698_MOESM2_ESM.pdf-1-0
Genes (30): ADGRV1, ANK2, ARID1A, ATM, CDKN1A, CUBN, ELF3, EP300, ERBB3, FAT3, FGFR3, FLG, HMCN1, KDM6A, KMT2C, KMT2D, LRP1B, MACF1, MUC16, OBSCN, PIK3CA, RB1, RYR2, RYR3, SPTAN1, STAG2, SYNE1, TP53, TTN, USP34

Column: 12885_2025_13698_MOESM2_ESM.pdf-1-0_1
Genes (30): AHNAK2, ARID1A, ATM, BIRC6, CREBBP, CSMD3, CUBN, DMXL2, EP300, ERBB2, FAT1, FAT4, FLG, HMCN1, KDM6A, KMT2A, KMT2C, KMT2D, MACF1, MUC16, PIK3CA, RB1, RYR2, STAG2, SYNE1, SYNE2, TP53, TTN, XIRP2, ZFHX4

Column: 12885_2025_13698_MOESM2_ESM.pdf-2-0
Genes (12): ARID1A, ATM, ELF3, EP300, FGFR3, KDM6A, KMT2C, KMT2D, PIK3CA, RB1, STAG2, TP53

Column: 12885_2025_13698_MOESM2_ESM.pdf-2-0_1
Genes (14): ARID1A, ATM, CREBBP, EP300, ERBB2, FAT1, KDM6A, KMT2A, KMT2C, KMT2D, PIK3CA, RB1, STAG2, TP53

Column: 12885_2025_13698_MOESM4_ESM.pdf-1-RAET1E
Genes (13): TMIGD2, TNFRSF13B, TNFRSF13C, TNFRSF14, TNFRSF17, TNFRSF18, TNFRSF25, TNFRSF4, TNFRSF8, TNFRSF9, TNFSF13, TNFSF13B, TNFSF14

Column: 12885_2025_13698_MOESM8_ESM.pdf-1-CCL2CCL3
Genes (10): CCL16, CCL17, CCL18, CCL19, CCL20, CCL26, CCL27, CCL28, CX3CL1, CXCL1

Column: 12885_2025_13698_MOESM8_ESM.pdf-2-CXCL9
Genes (14): CCR1, CCR2, CCR3, CCR6, CCR7, CCR8, CCR9, CXCL10, CXCL11, CXCL12, CXCL16, CXCL17, XCL1, XCL2

Column: 12885_2025_13698_MOESM9_ESM.pdf-0-Unnamed_4
Genes (25): C1QA, C1QB, CCL5, CD8A, CLEC5A, CSF1R, CTLA4, CXCL10, CXCL9, CXCR3, CYBB, FGL2, FLT3LG, GZMA, IL7R, LILRA2, LILRB4, MARCO, MS4A6A, PRF1, SIGLEC1, SLAMF8, SLC15A3, SPON2, TBX21

Column: 12885_2025_13698_MOESM9_ESM.pdf-0-CXCL11_Senescore
Genes (45): BTNL2, CCR1, CCR10, CCR2, CCR3, CCR4, CCR5, CCR6, CCR7, CCR9, CD28, CD40, CD80, CX3CR1, CXCL12, CXCL16, CXCL2, CXCL5, CXCR3, CXCR4, ICOS, ICOSLG, IL2RA, IL6, IL6R, KLRC1, LTA, MICB, NT5E, PVR, RAET1E, TAP1, TAP2, TAPBP, TNFRSF13B, TNFRSF13C, TNFRSF14, TNFRSF17, TNFRSF18, TNFRSF9, TNFSF13, TNFSF13B, TNFSF18, TNFSF9, ULBP1

Column: 12885_2025_13698_MOESM11_ESM.xlsx-Supplementary_Table_2_Cluster-Gene_ID
Genes (8): BMP5, CCL11, CRTAC1, FGF7, NCAM2, SSTR5, UCHL1, WIF1

Column: 12885_2025_13698_MOESM12_ESM.xlsx-Supplementary_Table_3_score_co-ID
Genes (1146): A2ML1, AARD, ABCA10, ABCC3, ABO, ACER2, ACOXL, ACSBG1, ACSM6, ACTA2, ACTBL2, ACTC1, ACTG2, ADAD2, ADAM12, ADAM19, ADAMDEC1, ADAMTS12, ADAMTS14, ADAMTS16, ADAMTS19, ADAMTS2, ADAMTS4, ADAMTSL4, ADCY7, ADGRD1, ADGRE1, ADGRF1, ADGRG3, ADH1A, ADH6, ADIPOQ, ADRB3, AEBP1, AGR2, AGR3, AHNAK2, AIF1, AKR1C2, ALDH1L1, ALDH1L2, ALOX5AP, ALPK2, ANK2, ANKFN1, ANKRD29, ANOS1, ANPEP, ANXA1, ANXA10, ANXA13, ANXA6, AOAH, AOC2, AOX1, APCDD1L, APELA, APOE, AQP3, AQP7, AQP9, ARFGEF3, ARHGAP6, ARL14, ARSI, ARSJ, ASB5, ASPN, ASTL, ATOH8, ATP10A, ATP10B, ATP1A4, ATP2C2, AZGP1, B3GALT5, B4GALNT1, BACH2, BAIAP3, BCAS1, BCAT1, BCL2A1, BEND5, BGN, BHMT, BICC1, BICDL2, BMP3, BMP5, BMP7, BMPR1B, BNC1, BNC2, BOC, BPI, BPIFA2, BPIFB1, BRINP2, BTBD16, BTK, C11orf86, C1QA, C1QB, C1QC, C1QTNF1, C1R, C1S, C20orf141, C2orf66, C3, C3AR1, C3orf80, C4A, C4B, C5AR1, C5AR2, C5orf46, C5orf58, C9orf152, CA4, CACNA1D, CACNA1I, CACNA2D1, CADM3, CALB2, CALD1, CALHM5, CALML5, CAMK2A, CAPN13, CAPN14, CAPN5, CAPN8, CAPN9, CAPNS2, CAPS, CARD18, CASKIN1, CASP5, CASQ1, CASQ2, CAV1, CAVIN1, CBY2, CCBE1, CCDC160, CCDC198, CCDC60, CCDC8, CCDC80, CCIN, CCL11, CCL13, CCL15, CCL18, CCL19, CCL2, CCL21, CCL23, CCL24, CCL26, CCL3, CCL4, CCL4L1, CCL5, CCL7, CCL8, CCN2, CCN4, CCN5, CCNA1, CCR1, CCR5, CCR8, CCSER1, CD109, CD14, CD163, CD180, CD209, CD274, CD300C, CD300E, CD300LB, CD300LF, CD33, CD38, CD53, CD70, CD80, CD84, CD86, CDH11, CDH19, CDH2, CDH23, CDH26, CDH8, CDO1, CDX1, CDX2, CEACAM4, CEACAM7, CEBPE, CECR2, CES1, CHI3L1, CHIT1, CHP2, CHRDL1, CHRDL2, CHST11, CHST15, CHST9, CHSY3, CIBAR2, CIDEC, CILP, CLCA4, CLEC2L, CLEC4D, CLEC4E, CLEC4G, CLEC5A, CLEC7A, CLIC4, CLMP, CMKLR1, CMKLR2, CNGA1, CNN1, CNTN1, CNTN3, COL10A1, COL11A1, COL12A1, COL15A1, COL16A1, COL1A1, COL1A2, COL3A1, COL5A1, COL5A2, COL5A3, COL6A1, COL6A2, COL6A3, COL6A5, COL6A6, COL8A1, COL8A2, COL9A1, COLEC10, COLEC12, COMP, COPZ2, COX7B2, COXFA4L3, CPA4, CPLX2, CPXM1, CPXM2, CR1, CR2, CRACR2B, CRH, CRISP3, CRTAC1, CRYAB, CSDC2, CSF1R, CSF2RB, CSF3, CTHRC1, CTLA4, CTSE, CTSK, CXCL1, CXCL10, CXCL11, CXCL12, CXCL13, CXCL2, CXCL3, CXCL5, CXCL9, CYBB, CYBRD1, CYP1B1, CYP24A1, CYP2C18, CYP2C8, CYP2C9, CYP2J2, CYP3A5, CYP4B1, CYP4F11, CYP4F12, CYP4F2, CYP4F22, CYP4F3, CYP4F8, CYP4Z1, CYS1, CYTH4, DACH2, DACT1, DAZL, DCLK1, DCN, DCSTAMP, DDIT4L, DDR2, DEGS2, DEPDC7, DES, DHRS2, DHRS9, DIO2, DIPK1C, DIRAS2, DKK2, DKK4, DMRT3, DNAJC5B, DOCK2, DOK2, DOK7, DPP4, DPT, DPYD, DPYSL3, DQX1, DRD1, DSC2, DSG3, DUOX2, DUOXA2, DUSP2, EEF1A2, EFEMP1, EGR2, ELF5, ELMOD1, EMILIN1, EMP3, EMX2, ENTPD3, EPGN, EPHB6, EPS8L3, EPSTI1, EPYC, ERBB4, EREG, ERICH5, ERLN, ERN2, ESRRG, EVA1A, EVI2A, EVI2B, EVPLL, EVX1, F13A1, F2RL2, FA2H, FABP4, FABP6, FADS6, FAM133A, FAM174B, FAM180A, FAM181B, FAM20A, FAM20C, FAM3B, FAM3D, FAP, FBLL1, FBLN2, FBN1, FBN2, FBP1, FCAR, FCER1G, FCGR1A, FCGR2A, FCGR3A, FCRL5, FDCSP, FER1L6, FGF5, FGF7, FGFBP1, FGFR3, FIBIN, FKBP10, FKBP5, FLNC, FLRT2, FMO1, FMO2, FMOD, FN1, FNDC1, FOLR2, FOXA1, FOXH1, FOXJ1, FOXQ1, FPR1, FPR2, FPR3, FREM2, FRMPD4, FSIP2, FSTL3, FSTL4, FUT9, FXYD4, FXYD6, FYB1, GABRP, GAL, GALNT17, GALNTL6, GAP43, GAS1, GAS2, GAS7, GATA3, GBP5, GBP6, GCOM1, GDA, GDF15, GDF7, GDPD2, GEM, GFPT2, GGT6, GJB1, GJB2, GKN1, GLB1L2, GLI2, GLIPR2, GLIS1, GLOD5, GLT8D2, GNB4, GNG4, GNLY, GOLT1A, GPC3, GPC6, GPR141, GPR15LG, GPR176, GPR183, GPR34, GPR37, GPR68, GPRC5C, GPX2, GPX8, GREM1, GRHL3, GRM3, GRP, GSDMC, GSTA1, GTSF1, GUCA1A, GXYLT2, GZMA, GZMB, GZMK, HABP2, HAPLN1, HAPLN3, HAS1, HAVCR1, HAVCR2, HCK, HEPH, HES2, HGF, HHIP, HID1, HK3, HLA-DMB, HLA-DPA1, HLA-DPB1, HLA-DQA1, HLA-DQA2, HLA-DQB1, HLA-DRA, HLA-DRB1, HLA-DRB5, HMGA2, HMGCS2, HNF1B, HOGA1, HOXB1, HOXB3, HOXB5, HOXB8, HOXC13, HOXD1, HOXD11, HOXD13, HPGD, HPSE2, HRH2, HRH3, HS3ST3A1, HS3ST3B1, HS3ST5, HS3ST6, HS6ST2, HS6ST3, HSD17B2, HSPB7, HTR2A, HTRA3, ICAM1, ICOS, ID1, ID4, IDO1, IFNG, IGF1, IGF2BP2, IGF2BP3, IGFL2, IGFL3, IGLL5, IGSF21, IGSF5, IHH, IL10, IL12RB2, IL21R, IL22RA2, IL2RA, IL31RA, IL32, IL4I1, IL6, IL7R, IL9R, INA, INHBA, INSYN2B, IQCN, IRF8, ISLR, ITGA11, ITGA5, ITGAM, ITGAX, ITGB2, ITGBL1, IYD, JPH2, KANK4, KCNE4, KCNH4, KCNJ12, KCNK13, KCNMA1, KCNMB1, KCNQ5, KIAA1755, KIF5C, KLF15, KLF17, KLHDC7A, KLHDC7B, KLHL38, KLHL4, KLK10, KLK4, KLK5, KLK6, KLK7, KLK8, KLRD1, KRT1, KRT12, KRT13, KRT14, KRT16, KRT20, KRT34, KRT6A, KRT6B, KRT6C, KRT75, KRT81, KRTAP5-10, KRTAP5-7, KRTAP5-8, KRTAP5-9, KSR2, L1CAM, LAG3, LAIR1, LAIR2, LAMA1, LAMP5, LCE1E, LCN15, LEAP2, LEFTY2, LGALS1, LGALS12, LGALS4, LHX1, LILRA5, LILRA6, LILRB2, LILRB4, LILRB5, LOC102724197, LOX, LPA, LRATD1, LRFN2, LRIG1, LRIT3, LRRC15, LRRC18, LRRC25, LRTM1, LTF, LUM, LUZP2, LY96, LYZ, MAGEA3, MAOB, MARCO, MCEMP1, MCHR1, MECOM, MEDAG, MEFV, MEOX2, MFAP3L, MFAP5, MFSD6L, MGP, MKX, MLIP, MMEL1, MMP11, MMP12, MMP3, MMP8, MMP9, MN1, MNDA, MOGAT2, MOXD1, MPEG1, MPP1, MPPED1, MPPED2, MRC1, MRO, MROH2A, MS4A4A, MS4A6A, MS4A8, MSC, MSMB, MSN, MSR1, MSRB3, MT1E, MT1G, MT1H, MT1M, MT1X, MT2A, MTUS2, MUC16, MUC5AC, MXRA8, MYBPC1, MYH13, MYL9, MYLK, MYT1, MZB1, NALF2, NAT8, NAV3, NCAM1, NCAM2, NCF1, NCF2, NCKAP1L, NCMAP, NECAB2, NEFM, NEGR1, NELL1, NEXN, NFAM1, NHERF4, NID2, NKG7, NKX2-1, NMUR2, NNMT, NPAP1, NPHS2, NR1H4, NRG2, NRP2, NSG1, NTM, NTN1, NTRK1, NUDT11, NUPR2, ODAD2, OGN, OLFML2B, OLFML3, OLR1, OMD, OR10H1, OR13A1, OR5M11, OSBPL6, OSCAR, OSM, OSMR, OVGP1, OXGR1, P2RX1, P2RY6, P4HA3, PACRG, PADI3, PAEP, PAK5, PALLD, PALM3, PCDH7, PCDH9, PCOLCE2, PCP2, PCP4L1, PCSK9, PDCD1, PDCD1LG2, PDE10A, PDE4C, PDGFRB, PDLIM3, PDLIM4, PDPN, PDZK1IP1, PDZRN3, PDZRN4, PGLYRP4, PHGR1, PI15, PI3, PIK3AP1, PILRA, PKDCC, PKHD1, PLA2G10, PLA2G2D, PLA2G2F, PLA2G4F, PLA2G5, PLAAT5, PLAU, PLAUR, PLCD3, PLCH2, PLEK, PLEKHH1, PLIN5, PLN, PLPP4, PLXNA4, PM20D1, PMEPA1, PNCK, PNMA8A, PODNL1, POF1B, POPDC1, POPDC3, POSTN, POU3F1, POU5F1, PPARG, PPFIBP2, PPM1N, PPP1R1B, PPP1R3C, PPP1R9A, PPP2R2B, PRF1, PRICKLE1, PRND, PROK1, PRR15, PRR16, PRR36, PRRG3, PRRX1, PRUNE2, PSCA, PTCHD1, PTGDR, PTGDS, PTGER3, PTGFR, PTGIS, PTGS1, PTHLH, PTPRC, PTPRD, PTPRN, PTPRQ, PTPRR, PTPRZ1, PVALB, PXDN, PYROXD2, RAB15, RAB31, RAB3IL1, RADX, RAMP1, RAPGEFL1, RARRES2, RASSF6, RASSF9, RBBP8NL, RCN3, REG4, REN, RETN, RFLNA, RFX8, RGL3, RGMA, RGS1, RGS20, RGS4, RGS6, RHBG, RHCG, RHOH, RNASE2, RNASE6, RNF128, RNF186, ROR2, ROS1, RPRM, RPS6KA6, RRAD, RSPO2, RSPO3, RTL3, RUBCNL, S100A10, S100A12, S100A5, S100A7, S100A7A, S100A8, S100A9, S100P, SAA1, SAA2, SAA2-SAA4, SACK1C, SAMSN1, SASH3, SAXO5, SBK1, SBSN, SCEL, SCIMP, SCN2B, SCN5A, SCNN1B, SCNN1G, SCRG1, SCUBE2, SDS, SECTM1, SELPLG, SEMA3D, SEMA6A, SERPINA1, SERPINB2, SERPINB4, SERPINB7, SERPINF1, SERPING1, SFRP1, SFRP2, SFRP4, SFTPA2, SGCD, SGK2, SH3GL3, SHH, SHISAL1, SHOX2, SIGLEC1, SIGLEC10, SIGLEC12, SIGLEC14, SIGLEC15, SIGLEC7, SIGLEC9, SIRPA, SLA, SLAMF6, SLAMF8, SLC10A1, SLC11A1, SLC14A1, SLC16A1, SLC16A8, SLC16A9, SLC19A3, SLC22A3, SLC26A5, SLC28A3, SLC2A5, SLC30A2, SLC38A4, SLC41A2, SLC44A4, SLC4A4, SLC5A7, SLC6A15, SLC6A17, SLC7A4, SLC7A7, SLC9A2, SLC9A4, SLCO1B3, SLCO2B1, SLIT2, SLITRK2, SLITRK3, SLITRK6, SMAD6, SMIM22, SNAP25, SNCG, SNTG1, SNTN, SNX31, SORCS2, SORL1, SOST, SPDEF, SPEG, SPHK1, SPI1, SPINK1, SPINK4, SPINK7, SPIRE2, SPMIP5, SPOCD1, SPOCK3, SPON1, SPON2, SPP1, SPRR1B, SPRR2A, SPRR2D, SPRR2E, SPRR2G, SPSB4, SPTA1, SPTSSB, SRCIN1, SRD5A2, SRGN, SRMS, SRPX, SSC5D, SSTR5, ST3GAL5, ST6GALNAC5, STAC, STEAP1B, STK32A, SUCNR1, SUGCT, SULF1, SULF2, SULT1A2, SULT1C2, SULT1E1, SULT2A1, SV2B, SV2C, SYNC, SYNDIG1, SYT8, SYT9, SYTL5, TAC3, TAGLN, TASL, TBL1Y, TBX1, TBX18, TBX2, TBX3, TCHH, TCN1, TEKT5, TENM2, TENM3, TESC, TFAP2B, TFEC, TFF1, TFF2, TGFB3, TGFBI, TGM2, TH, THBS1, THBS2, THEMIS2, THY1, TIMP2, TIPE3, TJP3, TLE2, TLR1, TLR6, TLR8, TM4SF19, TMC7, TMEM150B, TMEM158, TMEM163, TMEM176B, TMEM178A, TMEM200A, TMEM255A, TMEM45A, TMEM45B, TMEM52B, TMPRSS2, TMPRSS4, TNC, TNFAIP6, TNFRSF18, TNFRSF8, TNFRSF9, TNFSF13B, TNFSF4, TNIP3, TNN, TNNC1, TOX3, TPM2, TPO, TREM1, TREM2, TRHDE, TRIM31, TRPM5, TRPS1, TRPV6, TSPAN12, TSPAN8, TTC6, TTR, TUBB6, TWIST1, TWIST2, TYMP, TYROBP, TYRP1, UBD, UCHL1, UGT1A1, UGT1A8, UGT2B11, UGT2B15, UGT2B28, UGT2B7, UNC5A, UPK1A, UPK2, UPK3A, UPK3B, VCAN, VENTX, VILL, VIPR1, VNN1, VSIG1, VSIG2, VSIG4, VSNL1, VSTM1, VSTM2A, VWA5B1, WFDC13, WFIKKN1, WIF1, WNT2, WSCD2, WT1, XIRP1, XPNPEP2, ZBED2, ZBP1, ZBTB7C, ZBTB8B, ZFHX4, ZFP92, ZNF385B, ZNF469, ZNF536, ZNF737, ZPLD1, ZSCAN4
